Paper: PMC13715816
Source: Rummagene, which extracts columns of genes from supplementary tables. Genes are given as human symbols even where the study used another organism, and not in the table's order.

Column: pnas.2611301123.sd01.xlsx-Sheet1-gene_symbol
Genes (2020): AAAS, AARS1, AASDHPPT, AATF, ABCB7, ABCD1, ABCD3, ABCE1, ABCF1, ABCF2, ABHD12, ABHD18, ABI1, ABI2, ABT1, ACAD11, ACADM, ACAT1, ACIN1, ACLY, ACO2, ACOT8, ACSL3, ACTA1, ACTB, ACTG1, ACTL6A, ACTR2, ACTR3, ADAR, ADNP, AFDN, AFF4, AFG3L2, AGK, AGPAT2, AGPAT4, AGPS, AHCTF1, AHCY, AHNAK, AHSA1, AIFM1, AIMP1, AK2, AKAP12, AKAP8L, ALDH18A1, ALDH1B1, ALDH3A2, ALDH7A1, ALDOA, ALG1, ALKBH5, ALMS1, ALYREF, AMOT, ANKRD17, ANKRD63, ANLN, ANXA2, AP2A1, AP2B1, AP2M1, AP3D1, APC, APC2, APRT, ARCN1, ARF1, ARF4, ARF5, ARG1, ARGLU1, ARHGAP11A, ARHGAP19, ARHGAP21, ARHGDIA, ARHGEF17, ARHGEF2, ARHGEF4, ARL1, ARL14EP, ARL6IP4, ARL8B, ARMCX3, ASCC3, ASF1A, ASH1L, ASNS, ASPH, ASPM, ASPSCR1, ATAD1, ATAD3A, ATAD3B, ATF7IP, ATP1A1, ATP1B3, ATP2A2, ATP2B1, ATP5F1A, ATP5F1B, ATP5F1C, ATP5F1D, ATP5MF, ATP5MF-PTCD1, ATP5MG, ATP5MK, ATP5PB, ATP5PD, ATP5PF, ATP5PO, ATP6V1A, ATP6V1H, ATXN10, ATXN2, ATXN2L, ATXN7, ATXN7L2, AUP1, AURKA, AURKB, BAG2, BANF1, BAX, BAZ1B, BCAP31, BCAS2, BCLAF1, BLM, BLMH, BLTP3B, BMS1, BOLA2, BOP1, BRIX1, BRK1, BSG, BTF3, BTF3L4, BUB3, BUD31, BYSL, BZW1, BZW2, C11orf98, C12orf43, C15orf61, C19orf47, C19orf53, C1QBP, C1orf122, C1orf174, C1orf35, C6orf120, C8orf33, CA2, CABIN1, CACYBP, CAD, CADM1, CALD1, CALM2, CALML5, CALR, CALU, CAMSAP3, CAND1, CANX, CAP1, CAPRIN1, CAPZA1, CAPZB, CARM1, CASC3, CASP14, CAT, CAV1, CBS, CBX2, CBX3, CBX4, CBX6, CCAR2, CCDC124, CCDC137, CCDC181, CCDC34, CCDC47, CCDC59, CCDC8, CCDC86, CCDC88A, CCNB1, CCNT1, CCP110, CCSER1, CCSER2, CCT2, CCT3, CCT4, CCT5, CCT6A, CCT7, CCT8, CD2BP2, CD44, CDC20, CDC37, CDC42, CDC42EP1, CDC5L, CDC6, CDC7, CDC73, CDCA8, CDIPT, CDK1, CDK12, CDK13, CDK17, CDK2, CDK5, CDK9, CDKN2A, CEBPZ, CENPE, CENPV, CEP131, CEP170, CEP290, CEP350, CEP43, CEP57, CEP97, CEPT1, CERS1, CERS2, CETN2, CFAP20, CFAP97, CFL1, CGGBP1, CHCHD1, CHCHD3, CHD4, CHERP, CHLSN, CHMP2B, CHMP4B, CHMP5, CHP1, CHTOP, CIAO1, CIAO2B, CISD1, CISD2, CISD3, CKAP2, CKAP2L, CKAP4, CKAP5, CKB, CKMT1A, CLASP1, CLASP2, CLINT1, CLPB, CLPP, CLPTM1L, CLPX, CLTA, CLTB, CLTC, CMAS, CMC1, CMSS1, CNBP, CNN3, CNNM3, CNOT12, CNP, COA3, COL6A1, COPA, COPB1, COPB2, COPE, COPG1, COPZ1, COQ8A, CORO1C, COX4I1, COX5A, COX6C, COX7A2, COXFA4, CPLANE1, CPNE3, CPSF6, CPSF7, CPVL, CRIPT, CRKL, CRTC2, CS, CSDE1, CSE1L, CSNK1A1, CSNK1E, CSNK2A1, CSNK2B, CSRP2, CSTF1, CSTF2, CSTF2T, CSTF3, CTBP2, CTCF, CTNND1, CTPS1, CTSB, CTSD, CTTN, CUL7, CYB5A, CYB5R3, CYBA, CYC1, CYFIP1, DAP3, DARS1, DARS2, DAZAP1, DBT, DCAF13, DCAF5, DCAF7, DCAF8, DCD, DCTN1, DCTN2, DDA1, DDOST, DDX1, DDX10, DDX17, DDX18, DDX19A, DDX20, DDX21, DDX23, DDX24, DDX27, DDX28, DDX31, DDX39A, DDX39B, DDX3X, DDX41, DDX46, DDX47, DDX5, DDX50, DDX52, DDX54, DDX55, DDX56, DDX6, DEK, DERL1, DHCR24, DHCR7, DHRS7B, DHX15, DHX29, DHX30, DHX33, DHX57, DHX9, DIABLO, DIAPH3, DIDO1, DIMT1, DIPK2A, DIS3, DISC1, DKC1, DLD, DLST, DMAC2, DNAAF5, DNAJA1, DNAJA2, DNAJA3, DNAJB1, DNAJB11, DNAJB12, DNAJB6, DNAJC1, DNAJC10, DNAJC12, DNAJC19, DNAJC21, DNAJC25, DNAJC7, DNAJC8, DNAJC9, DNM2, DNTTIP2, DOCK7, DPM1, DPM3, DPY30, DPYSL3, DR1, DRG1, DSC1, DSG1, DSP, DSTN, DTL, DTYMK, DUSP11, DUT, DYNC1H1, DYNC1I2, DYNC1LI1, DYNLL1, DYNLL2, DYNLRB1, EBNA1BP2, EBP, ECI2, ECPAS, ECT2, EDC4, EDF1, EEF1A1, EEF1B2, EEF1D, EEF1E1, EEF1G, EEF2, EFTUD2, EGFL7, EI24, EIF1AX, EIF2AK2, EIF2B1, EIF2B3, EIF2B4, EIF2B5, EIF2S1, EIF2S2, EIF2S3, EIF3A, EIF3B, EIF3C, EIF3D, EIF3E, EIF3F, EIF3G, EIF3H, EIF3I, EIF3K, EIF3L, EIF3M, EIF4A1, EIF4A3, EIF4B, EIF4E, EIF4ENIF1, EIF4G1, EIF4G3, EIF4H, EIF5A, EIF5B, EIF6, ELAVL1, ELOA, ELOB, ELOC, ELOVL1, EMC2, EMD, EMILIN3, EMSY, ENAH, ENKD1, ENO1, ENTREP3, ENY2, EPB41L2, EPPK1, EPRS1, ERAL1, ERBIN, ERC1, ERGIC1, ERH, ERI2, ERLIN2, ESCO2, ESF1, ESRRA, ESS2, ESYT1, ESYT2, ETF1, ETFA, ETFB, ETV3, EWSR1, EXOSC1, EXOSC10, EXOSC2, EXOSC3, EXOSC4, EXOSC5, EXOSC6, EXOSC7, EXOSC9, EZR, F8A1, FABP5, FAF2, FAM117B, FAM120A, FAM133B, FAM161A, FAM162A, FAM216A, FAM50A, FAM53C, FAR1, FARSA, FARSB, FASN, FASTKD5, FAU, FBL, FBXO30, FBXO45, FDFT1, FDPS, FECH, FEN1, FHL1, FHL3, FIP1L1, FKBP3, FKBP4, FKBP8, FLNA, FLOT1, FMR1, FN1, FOXF2, FOXK1, FRG1, FSCN1, FSD1, FTSJ3, FUBP1, FUBP3, FUS, FUT4, FXR1, FXR2, FYTTD1, G3BP1, G3BP2, GADD45GIP1, GALK1, GANAB, GAPDH, GAR1, GART, GAS2L3, GATAD2A, GCDH, GCN1, GEMIN4, GEN1, GIGYF2, GIPC1, GLG1, GLO1, GLUD1, GLUL, GMPS, GNAI1, GNAI2, GNAI3, GNAS, GNB1, GNB2, GNG5, GNL2, GNL3, GNL3L, GOSR1, GOT2, GPAT4, GPATCH2, GPATCH2L, GPATCH4, GPATCH8, GPBP1, GPI, GRAMD1A, GRB2, GRN, GRWD1, GSPT1, GSTP1, GTF2F1, GTF2H2C, GTF2I, GTF3C1, GTF3C2, GTF3C3, GTF3C4, GTF3C5, GTPBP1, GTPBP4, GTPBP6, GTSE1, H1-0, H1-1, H1-10, H1-2, H1-3, H1-4, H2AC1, H2AC20, H2AC6, H2AZ2, H2BC21, H3-3B, H3-7, H3C1, H3C15, H4C1, HACD2, HACD3, HACL2, HADH, HADHA, HADHB, HASPIN, HAX1, HCCS, HCFC1, HDAC1, HDAC2, HDGFL2, HDLBP, HELLS, HERC5, HEXIM1, HIC2, HIGD1A, HIGD2A, HINT1, HIRA, HJURP, HK1, HK2, HLA-B, HLA-C, HMGB1, HMGB2, HMMR, HMOX2, HNRNPA0, HNRNPA1, HNRNPA2B1, HNRNPA3, HNRNPAB, HNRNPC, HNRNPD, HNRNPF, HNRNPH1, HNRNPH2, HNRNPK, HNRNPL, HNRNPM, HNRNPR, HNRNPU, HNRNPUL1, HOOK1, HOOK3, HOXA5, HP1BP3, HPRT1, HS2ST1, HSD17B10, HSD17B11, HSD17B12, HSD17B4, HSDL2, HSP90AA1, HSP90AB1, HSP90B1, HSPA1B, HSPA4, HSPA5, HSPA6, HSPA8, HSPA9, HSPB1, HSPD1, HSPE1, HSPH1, HTATSF1, HTT, HUWE1, IARS1, IARS2, IDH3A, IDH3B, IGF2BP1, IGF2BP2, IGF2BP3, IGF2R, IGHMBP2, IGLL5, ILF2, ILF3, ILKAP, IMMT, IMP3, IMP4, IMPDH2, INA, INCENP, INPPL1, INTS6, IPO5, IPO7, IPO9, IQCB1, IQGAP1, IQGAP2, IQGAP3, IQSEC1, IRAK1, IRS2, IRS4, ISG20L2, JARID2, JPH1, JRK, JUP, KARS1, KAT2A, KATNA1, KATNB1, KCTD12, KCTD3, KHDRBS1, KHSRP, KIAA0586, KIF14, KIF18A, KIF18B, KIF1B, KIF1C, KIF20A, KIF20B, KIF22, KIF23, KIF24, KIF2A, KIF2C, KIF5B, KIFC1, KLC1, KLF4, KMT2A, KNOP1, KPLCE, KPNA1, KPNA2, KPNB1, KPRP, KRAS, KRI1, KRR1, KRT19, KRT6B, KSR1, KTN1, LAMP1, LARP1, LARP4, LARP4B, LARP7, LARS1, LAS1L, LBR, LDHA, LDHB, LEMD2, LETM1, LETMD1, LGALS7, LIMA1, LIN7A, LIN7C, LLPH, LMAN1, LMNA, LMNB1, LONP1, LPCAT1, LPGAT1, LRIF1, LRPPRC, LRRC59, LSG1, LSM11, LSM12, LSM14A, LSM14B, LSM4, LTBP1, LTV1, LUC7L, LUC7L2, LUC7L3, LUZP1, LYAR, MACF1, MACIR, MACROH2A1, MAD2L1, MAGEB2, MAGED2, MAGOHB, MAP1B, MAP2, MAP2K7, MAP4, MAP4K4, MAP7, MAP7D1, MAP7D2, MAP7D3, MAP9, MAPK1, MAPKAP1, MAPRE1, MARCKS, MARCKSL1, MARK1, MARK2, MARK3, MARK4, MAST2, MAT2A, MAT2B, MATR3, MAZ, MBIP, MBNL1, MCM10, MCM3, MCM4, MCM5, MCM7, MCRIP1, MCRIP2, MDH2, MDN1, ME2, MED1, MED4, MELK, MEPCE, MFAP1, MGA, MGARP, MGAT2, MICOS13, MICU1, MICU2, MIDEAS, MIEF1, MIF, MKI67, MLEC, MLF2, MLLT11, MMGT1, MMS19, MOGS, MORC2, MOV10, MPG, MPHOSPH10, MPHOSPH6, MPRIP, MRE11, MRM2, MRM3, MRPL10, MRPL11, MRPL14, MRPL15, MRPL16, MRPL17, MRPL18, MRPL2, MRPL22, MRPL23, MRPL24, MRPL27, MRPL28, MRPL3, MRPL30, MRPL32, MRPL37, MRPL38, MRPL4, MRPL41, MRPL47, MRPL50, MRPL51, MRPL57, MRPS11, MRPS12, MRPS14, MRPS15, MRPS16, MRPS18A, MRPS21, MRPS22, MRPS23, MRPS25, MRPS26, MRPS27, MRPS34, MRPS35, MRPS5, MRPS6, MRPS7, MRPS9, MRTO4, MSH2, MSH6, MSI1, MT-ATP8, MT-CO2, MTARC1, MTCL1, MTCL2, MTDH, MTHFD1, MTHFD2, MTPAP, MTREX, MTUS1, MUS81, MXRA7, MYBBP1A, MYCBP, MYCBP2, MYH10, MYH9, MYL1, MYL12A, MYL6, MYO18B, MYO1B, MYO1C, MYO1D, MYO1E, MYO5A, MYO6, MYO9A, MYO9B, N4BP3, NAA10, NAA15, NACA, NAMPT, NAP1L1, NAP1L4, NARS1, NASP, NAT10, NCBP2AS2, NCCRP1, NCKAP1, NCLN, NDC1, NDE1, NDUFA13, NDUFA5, NDUFA8, NDUFA9, NDUFAF2, NDUFAF3, NDUFAF4, NDUFB10, NDUFB4, NDUFS2, NDUFS3, NDUFS5, NDUFS7, NDUFS8, NEFL, NEFM, NEK1, NEK7, NEK9, NEMF, NET1, NF1, NFX1, NFXL1, NHSL1, NHSL3, NIFK, NIP7, NIPSNAP1, NIPSNAP2, NKAP, NKRF, NLRX1, NME1, NME1-NME2, NMT1, NOB1, NOC2L, NOC3L, NOC4L, NOL6, NOL7, NOL8, NOL9, NOLC1, NOM1, NOMO3, NONO, NOP10, NOP14, NOP16, NOP2, NOP53, NOP56, NOP58, NOP9, NOSIP, NPM1, NPM3, NSA2, NSMF, NSRP1, NSUN2, NSUN4, NSUN5, NT5DC2, NTPCR, NUBP2, NUBPL, NUCKS1, NUCLEOLIN, NUDC, NUDT11, NUDT21, NUFIP2, NUMA1, NUMB, NUP153, NUP155, NUP188, NUP205, NUP214, NUP50, NUP93, NUP98, NUS1, NUSAP1, NVL, OAT, OBSL1, OCIAD1, OPA1, OSBPL11, OSBPL3, OSBPL8, OSBPL9, OTUB1, OTUD4, OXA1L, P4HB, PA2G4, PABPC1, PABPC4, PACSIN3, PAICS, PAIP1, PAIP2, PAK1IP1, PAM16, PARP1, PBDC1, PBK, PCBP1, PCBP2, PCF11, PCID2, PCM1, PCMT1, PCMTD2, PCNA, PCNT, PDCD11, PDCD5, PDCD6, PDCD6IP, PDE12, PDHA1, PDHB, PDIA3, PDIA6, PDK3, PDZD11, PEG10, PELO, PELP1, PES1, PEX11B, PFAS, PFDN2, PFKL, PFKM, PFKP, PFN1, PGAM1, PGAM5, PGK1, PGRMC1, PGRMC2, PHB1, PHB2, PHC2, PHF12, PHF3, PHF5A, PHF6, PHF8, PHGDH, PHLDB2, PIMREG, PIN1, PIN4, PINX1, PIP, PIP4P1, PISD, PITPNB, PKM, PKN2, PKN3, PKP1, PKP2, PLEC, PLEKHA5, PLEKHH3, PLK1, PLOD1, PLPP6, PLRG1, PLS3, PML, PMPCA, PNKD, PNN, PNO1, PNPLA8, POLD3, POLDIP3, POLR1A, POLR1B, POLR1C, POLR1E, POLR1G, POLR2A, POLR2B, POLR2C, POLR2E, POLR2H, POLR2L, POLRMT, POM121, POM121C, POP1, POP4, POP7, PPA1, PPAN-P2RY11, PPHLN1, PPIA, PPIG, PPIL1, PPIL4, PPM1G, PPP1CB, PPP1CC, PPP1R9B, PPP2CA, PPP2R1A, PPP2R2A, PPP6C, PRC1, PRDX1, PRDX2, PRDX3, PRDX4, PRDX6, PREB, PRKAA1, PRKAG2, PRKAR2A, PRKCI, PRKCSH, PRKDC, PRKRA, PRMT5, PROSER1, PROSER2, PRP4K, PRPF19, PRPF3, PRPF31, PRPF38A, PRPF38B, PRPF4, PRPF40A, PRPF6, PRPF8, PRPS1, PRR14L, PRRC2A, PRRC2B, PRRC2C, PSIP1, PSMA1, PSMA2, PSMA5, PSMA7, PSMB2, PSMB5, PSMC1, PSMC2, PSMC3, PSMC4, PSMC5, PSMC6, PSMD1, PSMD14, PSMD2, PSMD3, PSMD4, PSMD7, PSMD9, PSME3, PSPC1, PSRC1, PTBP1, PTDSS1, PTGES2, PTGES3, PTMA, PTPMT1, PTPN14, PTRH2, PUF60, PUM1, PUM2, PUM3, PWP1, PYCR2, PYCR3, QKI, QPCTL, R3HDM1, RAB10, RAB11A, RAB11FIP2, RAB14, RAB18, RAB1A, RAB1B, RAB21, RAB2A, RAB34, RAB5C, RAB6A, RAB7A, RAB8A, RABL3, RAC1, RACGAP1, RACK1, RAD50, RAE1, RAF1, RAI1, RAI14, RALA, RAN, RANBP1, RANBP2, RANGAP1, RAP1A, RAP1B, RARS1, RARS2, RASSF4, RAVER1, RBBP4, RBBP6, RBBP7, RBFOX2, RBM10, RBM12, RBM14, RBM15, RBM17, RBM25, RBM26, RBM27, RBM28, RBM3, RBM33, RBM34, RBM38, RBM39, RBM6, RBM8A, RBMS1, RBMX, RBX1, RCC2, RCL1, RCN1, RCN2, RECQL4, REEP4, RELL1, RESF1, REXO1, REXO4, RFC1, RFC2, RFC3, RFC4, RFC5, RHBDF2, RHOA, RHOB, RHOT2, RICTOR, RIF1, RIOK1, RIOX1, RIOX2, RITA1, RMP24, RNF126, RNF169, RNF2, RNF5, RNH1, RNPS1, RO60, RP9, RPA1, RPF2, RPL10, RPL10A, RPL11, RPL12, RPL13, RPL13A, RPL14, RPL15, RPL17, RPL18, RPL18A, RPL19, RPL21, RPL22, RPL22L1, RPL23, RPL23A, RPL24, RPL26, RPL26L1, RPL27, RPL27A, RPL28, RPL29, RPL3, RPL30, RPL31, RPL32, RPL34, RPL35, RPL35A, RPL36, RPL36A, RPL36AL, RPL37, RPL37A, RPL38, RPL4, RPL5, RPL6, RPL7, RPL7A, RPL7L1, RPL8, RPL9, RPLP0, RPLP1, RPLP2, RPN1, RPN2, RPP25L, RPP38, RPS10, RPS11, RPS12, RPS13, RPS14, RPS15, RPS15A, RPS16, RPS17, RPS18, RPS19, RPS19BP1, RPS2, RPS20, RPS21, RPS23, RPS24, RPS25, RPS26, RPS27, RPS27A, RPS27L, RPS28, RPS29, RPS3, RPS3A, RPS4X, RPS5, RPS6, RPS7, RPS8, RPS9, RPSA, RPUSD3, RPUSD4, RRBP1, RRP1, RRP12, RRP15, RRP1B, RRP36, RRP7A, RRS1, RSBN1, RSBN1L, RSL1D1, RSL24D1, RSRC1, RSRC2, RTCB, RTN4, RTRAF, RUVBL1, RUVBL2, RXRB, S100A10, S100A11, S100A8, S100A9, SACK1B, SACM1L, SAFB, SAMD1, SAMD11, SAMHD1, SAP18, SAP30BP, SAR1B, SART1, SBF1, SBSN, SCAF8, SCAMP3, SCAPER, SCD, SCNM1, SCO2, SDAD1, SDCBP, SDE2, SDHA, SDHB, SEC13, SEC16A, SEC22B, SEC23A, SEC23B, SEC23IP, SEC31A, SEC61A1, SEC61B, SEC63, SEH1L, SELENOK, SEMA6D, SENP1, SENP2, SENP3, SENP6, SEPTIN11, SEPTIN7, SERAC1, SERBP1, SERPINH1, SET, SETDB1, SETX, SF1, SF3A1, SF3A2, SF3A3, SF3B1, SF3B2, SF3B3, SF3B4, SF3B5, SF3B6, SFN, SFPQ, SFXN1, SFXN4, SGF29, SGPL1, SGPP1, SH3GL1, SHB, SHISA8, SHKBP1, SHMT2, SIN3A, SINHCAF, SKIC2, SKIC8, SKP1, SLAIN1, SLAIN2, SLBP, SLC16A1, SLC1A5, SLC25A1, SLC25A10, SLC25A11, SLC25A13, SLC25A19, SLC25A22, SLC25A3, SLC25A4, SLC25A5, SLC25A6, SLC27A4, SLC35E1, SLC3A2, SLC7A5, SLF2, SLFN11, SLIRP, SLK, SLTM, SLURP1, SLX9, SMARCA4, SMARCA5, SMARCE1, SMC1A, SMC2, SMC3, SMC4, SMC6, SMCHD1, SMN1, SMNDC1, SND1, SNRNP200, SNRNP27, SNRNP40, SNRNP70, SNRPA, SNRPA1, SNRPB2, SNRPC, SNRPD1, SNRPD2, SNRPD3, SNRPE, SNRPF, SNRPG, SNRPN, SNU13, SNW1, SNX27, SNX3, SNX9, SON, SPATA13, SPATA7, SPATS2, SPATS2L, SPCS2, SPECC1, SPICE1, SPNS1, SPOUT1, SPRR1B, SPRYD3, SPTAN1, SPTBN1, SPTLC1, SPTLC2, SPTY2D1, SQSTM1, SREK1, SREK1IP1, SRGAP1, SRGAP2, SRP14, SRP19, SRP54, SRP68, SRP72, SRP9, SRPK1, SRPK2, SRPRA, SRPRB, SRRM1, SRRM2, SRRT, SRSF1, SRSF10, SRSF11, SRSF2, SRSF3, SRSF4, SRSF5, SRSF6, SRSF7, SRSF9, SSB, SSR1, SSR4, SSRP1, ST13, STAU1, STAU2, STEEP1, STIM1, STIP1, STK4, STMN1, STMN2, STOML2, STRAP, STT3A, STUB1, STX17, STX7, SUB1, SUCLG1, SUGP2, SUGT1, SUMO2, SUN2, SUPT16H, SUPT20H, SUPT3H, SUPT5H, SUPT7L, SURF2, SURF4, SURF6, SWT1, SYBU, SYDE2, SYNJ2BP-COX16, TADA1, TADA2A, TADA2B, TADA3, TAF10, TAF12, TAF15, TAF5L, TAF6L, TAF9, TAF9B, TAGLN2, TALDO1, TAMM41, TANC2, TAOK2, TARDBP, TATDN2, TBC1D10B, TBC1D2, TBCA, TBL2, TBL3, TBX1, TCEA1, TCEAL4, TCERG1, TCF20, TCF24, TCF25, TCOF1, TCP1, TDRD7, TECR, TELO2, TENT4B, TEX10, TFAM, TFB1M, TFB2M, TFRC, TGM2, TGM3, THAP11, THBS4, THEM6, THOC3, THRAP3, TICRR, TIMCC, TIMM13, TIMM21, TIMM23, TIMM44, TIMM50, TIMMDC1, TJP1, TKT, TLN1, TM9SF3, TMA16, TMA7, TMCO1, TMED1, TMED10, TMED7-TICAM2, TMED9, TMEM109, TMEM161A, TMEM165, TMEM177, TMEM201, TMEM209, TMEM33, TMEM43, TMEM9, TMPO, TMX1, TMX2, TMX3, TNPO1, TOE1, TOP1, TOP2A, TOPORS, TOR1AIP1, TOR1AIP2, TP53, TP73, TPD52L2, TPI1, TPM3, TPX2, TRA2A, TRA2B, TRABD, TRAM1, TRAP1, TRIM21, TRIM28, TRIM32, TRIM33, TRIM8, TRIP12, TRIP13, TRIP6, TRIR, TRMT10C, TRMT112, TRMT1L, TROAP, TRRAP, TSLIG3A, TSLIG3B, TSPYL1, TSR1, TTC31, TUBA1B, TUBA1C, TUBB, TUBB2A, TUBB2B, TUBB4A, TUBB4B, TUBB6, TUBB8, TUBG1, TUBGCP2, TUFM, TUSC1, TXLNA, TXLNG, TXN, TXNDC5, U2AF1, U2AF2, U2SURP, UBA1, UBA52, UBAC2, UBAP2L, UBE2G2, UBE2L3, UBE3B, UBN1, UBN2, UBR5, UBTF, UBXN6, UCHL1, UCK2, UHRF1, UMPS, UNC45A, UNK, UPF1, UPF3B, UQCC3, UQCRC2, UQCRH, UQCRQ, URB1, USO1, USP10, USP21, USP36, USP43, USP7, USP9X, UTP11, UTP14A, UTP18, UTP23, UTP3, UTRN, VAMP3, VAPA, VAPB, VARS1, VCP, VCPKMT, VDAC1, VDAC2, VEZF1, VIM, VIRMA, VPS4A, VTI1B, WARS1, WDR12, WDR18, WDR26, WDR3, WDR36, WDR5, WDR59, WDR6, WDR77, WEE1, WIZ, WNK1, WT1, WTAP, XIAP, XPO1, XPO5, XPO7, XRCC1, XRCC5, XRCC6, XRN1, XRN2, YBX1, YBX3, YEATS2, YME1L1, YTHDC2, YTHDF1, YTHDF2, YWHAB, YWHAE, YWHAG, YWHAH, YWHAQ, YWHAZ, ZBTB11, ZBTB2, ZBTB21, ZBTB45, ZBTB5, ZBTB9, ZC2HC1A, ZC3H11A, ZC3H15, ZC3H18, ZC3H3, ZC3H7A, ZC3H8, ZC3HAV1, ZC3HAV1L, ZCCHC17, ZCCHC3, ZCCHC7, ZCCHC8, ZDHHC13, ZDHHC17, ZFC3H1, ZFP37, ZFPL1, ZFR, ZGPAT, ZKSCAN1, ZKSCAN8, ZMYM1, ZNF106, ZNF121, ZNF146, ZNF154, ZNF205, ZNF207, ZNF217, ZNF219, ZNF22, ZNF227, ZNF24, ZNF281, ZNF30, ZNF318, ZNF320, ZNF324, ZNF420, ZNF445, ZNF48, ZNF483, ZNF503, ZNF512, ZNF512B, ZNF552, ZNF555, ZNF568, ZNF589, ZNF598, ZNF614, ZNF620, ZNF622, ZNF629, ZNF638, ZNF639, ZNF644, ZNF66, ZNF664, ZNF668, ZNF687, ZNF696, ZNF697, ZNF709, ZNF724, ZNF768, ZNF770, ZNF771, ZNF773, ZNF813, ZNF84, ZNF845, ZNF883, ZNHIT6, ZRANB2, ZZZ3

Column: pnas.2611301123.sd02.xlsx-HTT_HAP40_Interactors-Gene_Symbol
Genes (68): BRIX1, CEBPZ, CENPV, COL6A1, DDX18, DDX21, DKC1, EBNA1BP2, EIF6, F8A1, GNL2, GNL3, HTT, IMP3, KNOP1, KRR1, MRTO4, MYO1C, NIP7, NOC2L, NOL6, NOLC1, NOP2, NOP56, NOP58, OSBPL3, PDCD11, PES1, PLEC, RBM28, RPF2, RPL10A, RPL12, RPL14, RPL15, RPL17, RPL18, RPL19, RPL23A, RPL26, RPL27, RPL3, RPL30, RPL34, RPL36, RPL37A, RPL4, RPL5, RPL6, RPL7, RPL7L1, RPN2, RPS12, RPS17, RPS28, RPS3A, RPS8, RRP1, RSL1D1, SLC25A11, SON, SURF6, TBL3, UTP18, VIM, WDR12, WDR3, ZDHHC17

Column: pnas.2611301123.sd02.xlsx-Apo_HTT_Universal_Loss-Gene_Symbol
Genes (7): BAG2, DDX6, DERL1, DNAJB6, HTT, RPN2, THEM6
